Source: Rummagene, which extracts columns of genes from supplementary tables. Genes are given as human symbols even where the study used another organism, and not in the table's order.

Genes (5): ATP5PF F2 F3 F5 F7
Column: main.nxml-Table_1-Formulation_Code

Paper: PMC12709981
